Paper: PMC7779544
Source: Rummagene, which extracts columns of genes from supplementary tables. Genes are given as human symbols even where the study used another organism, and not in the table's order.

Column: mmc2.xlsx-Sheet1-GeneSymbol
Caption: analysis with these circRNAs revealed that 152 circRNAs potentially interacted with HuR in LUAD (**Data S1**)  Data S1. Fold enrichment of 152 circRNA in HuR CLIP
Genes (142): ZNF277 RBM5 ZKSCAN1 RPLP0 ERGIC1 NAP1L4 NUP155 MAPKAP1 RAN MLLT3 ZFYVE26 GAPVD1 MED1 ANXA7 UBAP2 RNPS1 VWA8 DCUN1D4 SATB2 IL20RB TLE4 TBC1D1 POLR3C BCAT1 FGFR1 STX5 CASK PUM1 UCK2 IQGAP1 GAPDH NF1 TMX1 RHOT1 PHC3 PGLS RASAL2 TNPO1 MTOR UBE2D2 DNAJC6 VAC14 ORC5 BANP ZNF652 RPL13A GLB1 TECPR2 FOXK2 RAB7A MED13 ME2 GPHN RNFT2 FBL RERE DNAAF5 TMEM164 ANKRD11 R3HDM1 CLASP1 MYBL2 RPN2 GPBP1L1 TTC7A PCBP2 PABPC1 DNMT1 EVC2 LARP4 NUP98 INO80 SLC1A4 PDE8A ARAP2 NOLC1 KATNIP EXOC6B FOXP1 HIRA THSD4 PHACTR4 AMOTL1 LRIG1 AP3D1 CRIM1 ASAP1 HPS5 ADAMTSL5 OTUD7A GLG1 LPP HNRNPLL AGO2 CD99L2 DENND1B IFT46 STX1A LRP5 TMEM181 TCF7L2 PRDM4 CCNY SLC19A1 ASCC1 LIN54 SMAD6 DOCK11 TMEM209 LRCH3 ZC3HAV1 LNPEP GRAMD1B PIK3C3 B3GALNT2 PRKCA USP22 ATF7IP CNTROB PSEN1 NUP214 ARHGEF12 PCNX2 QTGAL DUSP22 RNF170 MRPS35 TROAP RSRC1 KPNB1 FAM13B METTL17 SSH2 RAD23B FLVCR1 FARP2 CANX NFIC RNF13 GPBP1 WAC HP1BP3

Column: mmc3.xlsx-Sheet1-661_genes_altered_by_circDCUN1D4
Caption: the circDCUN1D4/HuR complex using a mRNA microarray of A549 cells. There were 661 genes (**Data S2**)  Data S2. 661 genes altered by circDCUN1D4
Genes (417): SAA1 SAA2 DDIT3 PSMB8 DCUN1D5 ADGRE1 ENAH HERC6 IL10RA TLE4 IFIT1 MUC5AC IRF9 ZNF678 PCDH9 LGALS2 LMO3 CCL20 CFB TRIP11 TRIM67 TNFRSF14 ETNPPL MTSS2 ZBP1 CPS1 LDB3 KRT17 PLG MAN1A1 ATPSCKMT IRF7 APOL3 CASTOR2 CSTL1 PLIN2 RASGRP3 TPH1 LMO2 PTPRD LRRC3C SETD3 CARD16 TRANK1 WNT5A CSF3 LRRCC1 KLHDC7B TAS2R46 CDH15 TMEM140 DOCK9 SLCO6A1 RIT2 RIPPLY1 UBASH3A CEACAM1 PDE3B PLAAT4 THEM5 EZHIP ZMYM6 IGSF22 FLRT2 KCNJ18 NAA15 CCDC144A SLC4A10 CA9 IL1RN TNFRSF1B TXLNB SCN9A RDH12 SP110 APOBEC3G BEX4 RRAD RPL27A UBD CNTRL CPAMD8 C11orf96 HLF ANKRD30BL HDAC9 NEFM SPICE1 SPEF2 NTRK3 CYP2C8 HBG1 KLF14 TLR3 RBM12 TXNIP CXCL2 PIGC RECQL DYNLL2 PARP10 TNFSF10 RCHY1 IFI35 HSH2D GBP1 RTP4 CLSTN2 GUCY1A2 MDK RTKN2 DNAH6 CD200R1 LRRC55 BRWD1 MYOCD SGCD HLA-G HNRNPA0 CDHR3 ZNF676 LPP RBM34 HELZ2 STXBP4 ANKRD30A ARID1B TMSB15A ANKRD62 RGS5 EPSTI1 VNN1 CSF2 NBEAL1 ADAM29 AK9 CCL22 HERC5 MAP9 ALG10B OAS3 DDX6 DDX60L BST2 GALNTL6 GIMAP2 THEMIS2 PPIP5K1 GALNT3 PRKAA1 GPC3 TRIM17 UBA7 TPR RSAD2 IFITM1 PARP14 DAPP1 DNAH5 SAA4 CCRL2 ALOX15B ISG20 TGM2 BCHE ALDH7A1 GFRA2 CNTLN CEP128 SEMA6A RPGRIP1L DNAI2 VGLL3 ITPR2 SAMD9L ZNF680 SMC2 OBSCN PTX3 FGB CXCL11 SSX2IP DPRX ACVRL1 HK2 UQCRB CAMTA1 G0S2 CYP2J2 SECTM1 FAT3 AVPR1B TNFAIP6 KANK4 ARHGAP40 NIPSNAP3B SP100 IFNL3 RFT1 MED23 TNFAIP3 PML SMAD2 KRT14 DLL4 N4BP3 NMI IQCF1 REEP1 MX2 LAP3 ARHGAP29 CA5B IFNL2 ANKRD7 CAPN8 DENND1B TEX15 LRCH2 TRIM22 ANKRD26 IFNL1 CRACD IFIT2 CIMAP1B ALDOC SPIB BEND6 TRPM6 DIO2 CH25H DHFR PLA1A SPATA17 CASP1 PARP9 RNF223 CSF1 FBXW2 FGF19 KRTAP1-5 SYCP2 SETMAR IL1A MGAT4D CCL17 EFHB SENP6 CEP126 BRCA2 SLC22A3 LCN2 ZFP30 EBF3 SLC15A3 FXR1 GBP4 BEX2 ETV7 VCF2 PIWIL2 CETP CMPK2 UGT2B11 NMU OAS2 PARP12 CCL3L3 SP140 SNRPE GTF3C3 NEURL3 FLT3LG IFI6 KIF20B SLC37A2 HDX IL6 LNP1 TUG1 PI3 CNPY1 GFRA1 NPHS1 IFI44L ACY3 NFASC CCDC39 IL7 APOH OASL KIAA1755 PLAAT2 IDO1 C6orf163 MAGEB6 IL1B MEIOC MX1 DMBT1 CNKSR1 HLA-B UNC13A ANKRD31 GCG CC2D2B IFNE KIZ TP53INP1 VCAM1 ICAM1 GINS4 CENPE SEC14L6 SAMHD1 WNT10A ASB2 ARHGEF2 LGALS9 SEMA3E PTPRR ARL14EPL ZNF140 KRT4 DHX58 PLA2G12A NLRC5 NHERF4 ANGPTL6 CD274 TRIM34 HLA-F SLC35A4 KSR2 PPFIA4 PLEKHA4 ATP8A1 IFI44 HHIP KCNAB1 RASAL2 LRRK2 SERPING1 RIGI BLK ZBTB32 GBP3 BATF2 DLL1 RET DST PDLIM2 ETFBKMT UPK1A KCNJ4 MGAT5 CD38 NUPR2 KRTAP5-6 CFAP61 CXCL10 BPTF LAMP3 CARD9 GMPR DDO CHRNG SAYSD1 DDC UGT2B4 CHST2 TRIM31 BTBD7 LOX PLCB4 ZNF37A CCDC158 ITGB1BP1 ANKRD12 ACSM6 IL4I1 UBE2L6 IFI27 GALNT13 RHCG XAF1 SAMM50 MDH1B FAM184B ST6GAL2 PPM1K TECRL RASGRF1 LGALS9C NOD2 GOLGA7B SMDT1 ST6GALNAC1 XDH DTX3L SP140L NEBL MED27 OR52A1 GOLIM4 HCAR3 MAPK9 PIWIL4 PTPRC EIF4E2 GPR156 NCAPG SYS1 PLXNC1 TLR2 CBLN2 CRB1
